Gene lists read by software from the paper's tables and supplementary files (Rummagene). Names were converted to human gene symbols, whatever the organism studied; row order is not kept.

Genes (17): IGFBP3, IL1RN, IL3, IL10, IL6, IL5, HGF, ICAM1, IL11, IL2, IL15, IL13, IL27, IL22, IL17A, IL4, IFNG
Column: 12989_2025_621_MOESM1_ESM.pdf-3-GDF-15

Genes (5): LIF, SHBG, CXCL5, IL5, IL22
Column: 12989_2025_621_MOESM1_ESM.pdf-6-B

Genes (5): IGFBP3, FGF19, TGFA, TNFSF13B, MIF
Column: 12989_2025_621_MOESM1_ESM.pdf-6-G

Genes (5): CD14, CXCL10, IL1RN, GDF15, EGF
Column: 12989_2025_621_MOESM1_ESM.pdf-6-J

Genes (6): VEGFA, TNFRSF8, IL2, IL17A, CXCL11, BSG
Column: 12989_2025_621_MOESM1_ESM.pdf-6-K

Paper: PMC11892137
